Paper: PMC8848958
Gene lists read by software from the paper's tables and supplementary files (Rummagene). Names were converted to human gene symbols, whatever the organism studied; row order is not kept.

Column: 13018_2022_Article_2984.nxml--Cervical_vertebra
Caption: The CT data were imported into Mimics 2**1**  The height of uncinate process, the inclination angle of inferior endplate, and the angle of disc-facet of non-pathological models and Hirayama disease models in this study and previous literatureLeftThe height of uncinate process (mm)C3C4C5C6C7The inclination angle of inferior endplate (°)The angle of disc-facet (°)
Genes (5): C3 C4A C5 C6 C7
